Gene lists read by software from the paper's tables and supplementary files (Rummagene). Names were converted to human gene symbols, whatever the organism studied; row order is not kept.

Genes (5): MMP14, MMP13, MMP9, MMP3, MMP2
Column: v1.xml-Table_1-Gene

Paper: PMC4408775
